Source: Rummagene, which extracts columns of genes from supplementary tables. Genes are given as human symbols even where the study used another organism, and not in the table's order.

Genes (7): ALKBH3 FTSJ1 METTL8 NSUN2 NSUN3 TRMT1 TRMT10A
Column: CPR-57-e13692.nxml-TABLE_1-Enzyme

Genes (6): ALKBH3 ALKBH5 FTO IGF2BP1 METTL3 TRDMT1
Column: CPR-57-e13692.nxml-TABLE_2-Compound

Paper: PMC11503269
